Paper: PMC5045438
Source: Rummagene, which extracts columns of genes from supplementary tables. Genes are given as human symbols even where the study used another organism, and not in the table's order.

Column: oncotarget-07-29864.nxml--Target_Substrate
Caption: a variety of settings, with emerging evidence of myriad protein targeted by CHIP (Table **1**)  Clinial studies/Human cancer cell studies regarding CHIP and cancerSRC-3-NF-kB/p65EGFRNF-kBeIF5AARPTEN
Genes (5): EGFR AR NFKB1 PTEN NCOA3
